Paper: PMC5704174
Gene lists read by software from the paper's tables and supplementary files (Rummagene). Names were converted to human gene symbols, whatever the organism studied; row order is not kept.

Column: cancers-09-00156.nxml--Unnamed_11
Caption: external validation employed and diagnostic performance related indicators are summarized in Table 3 and **Table 4**  Diagnostic performance of tumor tissue proteome/TIF markers validated in bloodVEGFHNP1, HNP2, HNP3Cystatin SNZNF700, TSLC1, LASS5, p53, TCF3, SNP29, ZNF638, ICLN, ZNF346, AOPJ75, HMGB1, BAC85857A1AT, CTSDHSP60PLSCR1AdipophilinKininogen-1DC-SIGN, DC-SIGNRCP, PON1, SERPINA3TUBB5CELA1, CEL2A, CTRL, TRY2NNMTS100A8ESM-1STOML2CHI3L1TNF-R1EFEMP2PEDFPRDX2COL10A1
Genes (12): HSPD1, S100A8, COL10A1, STOML2, TUBB, EFEMP2, TNFRSF1A, VEGFA, ESM1, CHI3L1, NNMT, PLSCR1
